Paper: PMC7477402 (part 2 of 4)
Gene lists read by software from the paper's tables and supplementary files (Rummagene). Names were converted to human gene symbols, whatever the organism studied; row order is not kept.

Column: jcav11p6122s10.xlsx-Positve_correlation_of_6_genes-user_list5
Caption: Supplementary table 9  Click here for additional data file
Genes (2362): CALML4 KLHDC9 MRPL2 PPIC INPP5A NRL TTPAL POLL ATPAF2 MAP3K10 FCSK TRAF6 VRK3 PRDM16 ZMAT5 NDRG2 ACKR3 ANKRD54 TEKT2 DCAF4 ZNF491 WDR17 GPS2 APOM GMPPA COG5 HDHD3 PRPF3 MARVELD2 ANGPT2 PEX1 GPS1 DPCD TMEM218 PAGR1 MORN2 RIOX2 PDHA1 UQCC1 SLC20A2 GPR137 ZBTB48 TMEM171 ZNF362 PAMR1 ZNF658 REPIN1 RIMBP2 VEGFA COQ9 CAMKMT RBM48 PRRG2 ZHX3 TANGO2 SLTM SLC35G1 TRAF2 CCDC51 PEAR1 CCNC FAM8A1 HGD NEK11 ACHE PNPLA7 RC3H1 UCHL3 CCN1 TSEN2 ADAT2 G6PC3 SLC25A42 SLC5A8 CCDC7 SCUBE3 ADCY9 NIT1 DMXL1 PWWP3B ATPAF1 POLI MYT1 COG2 RAB11FIP2 MAP3K4 ENKD1 MALSU1 POP5 TMEM232 ATP5F1A NRXN2 ESM1 AP5S1 MICOS10 MAMDC4 ERCC8 ZNF837 YTHDF1 LEKR1 DHX29 KDR CSNK1G1 ADAMTSL2 KCNAB1 SNTB2 DHRS12 FKBP1A ALDOA DNAAF11 GYS1 SHANK2 OAT BAP1 CDKL1 ZBTB25 ABCA3 MRPL34 PPIL6 CLHC1 BRD2 SYT13 CFAP46 NCAM1 JMJD7-PLA2G4B COX8A METTL1 CEP290 PIK3C2B COX15 DHX35 GSTT1 PCGF5 CARS1 MTFR1 YBX2 STMP1 GPATCH1 EMC3 AIRIM RPS6KL1 ZNF691 SKIDA1 ZC4H2 ZNF467 NFE2 LEAP2 TP53INP2 HDAC10 DRC8 AGPAT4 UGT8 PPP2R5B NCOA5 PYGM RPP25L BOD1 ZSCAN5A SLC26A7 SETD2 SFXN4 CHRFAM7A RAB1A THUMPD1 SPTBN5 EFR3B ATP23 TRMU MAZ OCEL1 HKDC1 TMEM11 TMEM170B C6orf89 MINDY1 ZNF324 CBX8 PREX2 VPS9D1 DZIP3 POLR3H GCFC2 RUSC2 CDC42EP2 KRABD4 SLC2A8 UCK1 GATB SYNE1 KCTD15 C3orf18 INO80E METTL4 MISO1 TAF8 AGL MMP15 TUSC1 ID3 DARS1 ZNF775 ACAD8 SLC25A12 PAX8 BDH1 HYOU1 VTI1B TXNL4B TRUB2 TMEM167B PKIG CDC14B IER2 ATP5MJ CLUL1 LGMN ZBTB2 MDP1 C19orf47 SMIM11 CYB561 HSDL1 SLX4 SUOX CNST TRIM2 SLC25A28 B4GALT7 DCLK2 SACM1L SDHD C8orf48 TUT1 EPHB2 VPS54 LDHB TIMP3 TRERF1 DNAH7 PHF20L1 NDUFB8 FAHD2A FAAH ANAPC15 ALAD ZNF444 ENTREP2 DMRT3 RXRA SELENBP1 CRADD ZNF480 SNTA1 C4orf46 DHRS7 NAA60 SETD1B ZNF219 JAZF1 INPPL1 POLG2 CDK10 XTBD1 KCNJ14 ALG13 TMEM115 FBXL18 RPP14 GPRIN2 H2AZ2 TEX261 FCGRT CCDC57 ZMAT1 SGF29 GTF2H2 RBPMS2 PCBD2 TMEM120B IFT74 MCM3AP H2AC6 IVD TARS3 MAGED1 POLR3F AP3M2 PRPSAP2 PAFAH2 HES1 TIMM17A SGPP2 CAMK2G ADGRA3 C16orf46 TRAPPC9 CCDC87 OARD1 HEXIM2 OGFOD2 DNAJC27 ANAPC2 NGRN DSTN ZNF75A SETD3 SLC39A9 IFT20 USP30 ECHS1 PRDX1 PPP1CC CDON CDNF PYGO2 RAB3A TMEM42 AKIRIN1 AIFM1 SLFN11 NME5 NADK2 NAXD KLHDC8B CLCN4 PGP HEMK1 ZNF280B STARD7 AFG3L2 AAK1 SHLD2 CBR4 UBE3D H3C10 CXXC1 SNED1 CLCN2 MDH1B SNRPN PNMA8A BMP8A ZNF548 CPT2 H4C16 MOB3B MTERF2 DIS3L MTRF1L METTL25B SERHL2 NDUFB11 UNC119B AQP11 PCSK4 MTRF1 SCO1 ASB16 GADD45G CYREN TJAP1 ENO2 PLEKHJ1 CFAP96 PDE8A SORBS2 HIVEP3 MMAB SMARCA2 CRELD2 CETP CD302 ASB8 ATP5F1C DNAJC28 IMMT MTIF3 SLC66A2 LRRC14 ZBED11 POMT1 GHR PYCR3 NIPSNAP2 CLBA1 KCTD8 HACL2 FASTKD3 KIFC3 RABEP2 CCDC110 FXN ABCF3 DOCK1 RIBC1 CTAGE4 ERO1B TMEM47 TPST2 ZNF497 PDCD6 MAPKBP1 RILPL1 CATIP ETFDH TMEM267 LAYN TMEM164 MROH8 TMT1A ABCB8 CIMAP3 DUS2 ZNF181 MEN1 NUBPL SWI5 TNFAIP8 ATP6V1G2 MCCC2 TSFM CCDC126 MORN1 ALKBH2 NUDT13 HSFX2 SNX17 DYRK3 ABLIM2 MYG1 SPTBN1 PIERCE1 ZNF276 GLIS3 CLN5 ZMYND11 BORCS8-MEF2B MROH7 PDE10A TCEA3 QRICH2 BANK1 TRIT1 ITGAE PBX4 SLC16A11 FOXRED1 RGS16 PRMT9 KIF6 PRKCQ OAZ2 H4C11 GCAT STK40 AP3S2 PLD6 HSPBAP1 EHHADH PTGES2 TMEM220 CCDC9B NDUFB1 UBB CCDC66 OBSL1 TXNDC15 TBC1D19 CEP20 ZFP36L2 EYA2 MAPDA NSUN7 KCNK2 SLC25A4 HHEX TXN2 CYC1 DUOX1 MSANTD2 ZNF594 GOT2 LOC728743 TRIM52 APOO COX16 SAT2 TRMT61A NINL DMGDH TRIP4 MT1G ZNF580 CFAP206 ACADS GPRASP3 TTC23 PPP1R16A MRPL57 NUS1 SAXO6 BORCS7 AKT1S1 CCDC13 MBD6 TRA2A HP1BP3 QPCTL TMEM143 ANKRD9 YJU2B ZFP2 GORASP1 PRKCE NPRL3 COQ4 DNAJC3 ZMYND10 RTN4RL2 ATG4B BTBD19 PPARGC1A DTX3 DIO1 ABHD17B CRAT KRT81 WNT11 ZNF737 UQCRH SPMIP4 SLC35B1 SLC25A39 INPP5J COIL CEP126 ST3GAL6 SHISA4 ZNF835 TCTN1 NUDT12 TRMT10B PLEK2 ELMO1 WDR37 TACC2 RARB ATP2A2 PDE4A GDPD1 WASF3 NUDT6 DNAJC5 TRMO B3GALNT2 PLEKHB1 MTX1 TSC2 HAUS7 USP40 NAPA CFAP43 KRIT1 PPM1H PRR15L COA5 FBXL17 NDUFV2 VPS16 CCS ULK4 C1GALT1 MESD NHLRC1 MYCBP ZNF415 PRPS1 EPHX2 MTERF4 MIOX UNC119 MBLAC1 COX10 L2HGDH IMPA2 CTH NEURL4 KLHL3 PPIL2 NDUFC1 HSD17B8 IMMP1L E4F1 SLC25A29 USP19 PTPN4 ZNF664 BSPRY DNAI7 ZNF512B ZNF674 PRXL2A GALK2 HERC1 THEM6 MOCS1 SETDB2 MRPS11 DUOXA2 SFMBT1 NRIP2 LCAT SH3TC1 ZNF630 TPST1 SH2B1 COQ8B ATP5MC2 PFKM PHLPP1 PRMT3 IDNK USHBP1 ABCB6 DNAJC11 SRA1 SYNM OPHN1 DTWD2 EFHC1 MPLKIP DMAC2 CDC25A PAIP2 CWH43 MSRB2 KSR2 RING1 SPATA2 PNMA6A CMBL FCGBP LENG1 FKBP4 OXSM UQCC4 SHANK3 CHKA XPA SDHC MPP2 CCDC167 USP21 ERAL1 PRDX5 CYTH3 TFB2M FAABTP QRSL1 POLR3K EMCN ABHD1 MAGED2 TCFL5 TMEM150C LRRC75B IQCH POMGNT1 FBXO8 NSMCE4A IQGAP2 XPNPEP3 ZBTB17 ITM2A PSME3IP1 KLF15 CEP19 FAM50B LARP4B RRP8 NOTCH4 RTEL1 DNAAF4 TECR FECH NDUFA8 TRAM2 CFAP53 ISOC2 ADHFE1 OSCP1 MYO10 AS3MT GIT2 STOML1 RTN3 SOD3 SRP19 IFT46 CAPRIN2 TMEM135 MRTFA CDRT4 SQLE SETD4 LRRC43 PRTG ALKBH4 CENPT ATXN7L3B PLVAP SLC2A4RG PPP2R5D ZNF605 VAPB GUF1 ZFP62 TUFM TOGARAM1 TMEM86A NOVA2 RDH11 OR2W3 FBXL5 POP4 NDFIP1 NDUFA12 DENND6A MED25 ANKRD49 PRPF40B KLC4 ETFBKMT IQCE CCDC24 LRRN2 FREM2 NUTM2A POFUT2 ANKS1B FMOD KSR1 GGT7 SYPL2 SLC39A7 CISD3 RCBTB1 BFSP1 PGBD4 C16orf89 CDADC1 ZNF652 GPM6A KATNAL2 PPP6R1 ID4 MAGT1 FANCC TUBD1 ST6GAL2 SYBU TMEM14B GZF1 TMEM80 TSHZ3 NPR1 PCP2 ATOX1 FAM3A PFKFB2 COX11 ADD3 PAN2 SDF2L1 LYRM7 SNX11 MVK RIPOR1 C6orf136 EOLA1 PLCH1 C1orf56 FOXE1 LCLAT1 WSB2 DNAAF3 RPN1 ZNF518A SLCO2A1 TIMM22 MID1 CACNB2 MON1A ZSWIM8 ELMOD3 SYTL3 CNOT4 TRMT9B ZNF91 GATD3 INPP5E TSSK3 CCDC107 RNF31 SYNE2 TSR2 PAPSS2 OTOS EXOC3L2 RNF32 ZNF862 FAM161A CFAP221 IBA57 POLR2G CCDC32 AUH SOX12 TXNDC11 TRIM39 ANAPC13 FARP2 CLIP1 COPZ2 RBBP8NL SCML2 PEBP4 DTWD1 NSUN4 PTDSS2 CHD3 EFHC2 ARVCF ODAD3 UBE2O TMEM205 ALDH18A1 BRF1 ZFP41 CNNM2 ZNF17 HDHD2 ARHGAP24 KLHL8 PIGQ EBF4 ABCA5 CRABP1 TMEM198 TRMT5 MAGIX NELFCD C20orf96 HECTD4 MIS12 TAPT1 ADGRV1 UQCC6 MRPL24 ISCA1 TAF6L SZT2 ATP1A1 MRM3 C22orf23 PRICKLE4 KCNE3 ZNF529 TFCP2 ZNF671 TRO ANGPTL1 ARHGEF9 MPDU1 NDUFA5 RBM47 GPR155 NRSN2 SULT1C2 FKBPL OCIAD1 DCAF17 MCF2L UBXN11 PCED1A MVD MDH2 RSPH1 DNAJC30 GNAI1 SLC25A38 CFAP210 GPIHBP1 KRT10 IFT70A PRXL2B PDRG1 SLC26A9 GNG7 USP20 KANSL3 KPTN ANO5 C2orf42 DGAT1 DXO TMEM116 IYD H1-2 SRRD CLCNKB BNIP3 SWSAP1 CBFA2T2 RORC ZNF789 PNKD PCBP2 CUX1 PRDM11 PEX11G SPARCL1 KBTBD11 PSMC4 RYR2 WDR72 PINX1 CCDC149 TM2D2 GALNT17 IL17D L3MBTL4 WDCP AGBL5 ZNF138 THEM4 IQCC FOXA2 SLC25A14 ZDHHC4 MAGI3 C15orf40 B9D2 SLC7A6 EML5 WDR90 TXNDC12 PGD TIGD7 TBX6 MYCT1 ARMC7 MACO1 BEX3 SETBP1 ACADM HTATIP2 LMOD1 SLC35D2 FH YIPF1 B3GNT9 KDM4D C4orf33 IFT88 RADX UBR4 TMEM230 SIRT4 PDGFD ACSF2 MATCAP1 FBXO30 ISM1 FLYWCH2 NAPB SPA17 CYB5D1 FAM13C RSAD1 ATXN7L1 SULT1A3 TNRC6C GALT KMT5A CISD2 GPAM PHYKPL NFS1 CATSPER3 MAT2A PLGLB2 CSGALNACT1 ZNF569 SLC10A7 PARM1 DDX59 WDR19 FBLN7 PEG3 ZNF382 H4C8 SALL4 KLHDC3 AASS SLC24A3 TUBGCP5 BOLA1 DRC9 HERC2 ZNF780B VPS45 CARD8 MRPS10 ZNF618 SELENOK CHD7 LYPLAL1 SLC45A4 CCT6B SLC35E3 ADH5 DRC4 ACVR1B CBX4 FAM114A2 MAPKAP1 DGLUCY PUS7 TOM1L2 GAL3ST3 UQCR10 DUS4L SEC62 DCTD DNPH1 DICER1 SLC38A12 PAK6 FAM241A PTBP2 EIF2B2 ZNF197 SH3RF2 HDAC11 SDHAF3 CYB561D2 MAGI1 HYKK SSU72 ATN1 ACTMAP UBE2D4 UROD SLC1A1 ALG1 PRKAA2 ACAD11 TMEM8B PRPF39 SLC25A20 BIVM NSMCE3 METTL22 IFT22 ZNF559 THTPA JUN LPIN3 ATAD3A SBF1 PSMD9 TOMM5 VPS37D OSBPL1A TIGD1 RPS6KA5 FAM151B H1-0 KCNQ1 FHIT AK8 DTD2 MTMR4 TMEM37 ZNF680 NICN1 SIX5 ENTREP1 FIZ1 PLSCR4 FAN1 NUAK2 KCTD6 NDUFV3 CCDC30 P4HB EIPR1 LRP2 BTNL9 HIC2 GLT8D2 NOLC1 CCDC8 DNALI1 ADAM33 CPAP TTYH2 CRELD1 SURF1 TTLL1 RCCD1 SMUG1 BCS1L OGDHL GLI4 CACNA2D1 POLD2 COQ3 CD24 RIBC2 COX5B COX19 CFAP184 CTAGE9 ASPRV1 PNPO COQ7 ACSM5 PEF1 TMEM242 ALKBH5 GOLGA1 COPS9 NDUFB2 ZNF132 LRRC70 C22orf39 GRAMD4 SNRNP25 ABHD14B ANAPC4 RIC3 ZNF589 USF2 DCUN1D4 TIFA KCNC3 LIAT1 SEPSECS AP4B1 ZNF527 DNAL1 PRUNE1 GATM RNF40 CPQ DERL2 BLOC1S3 UBA5 HEMK2 PIAS2 PLOD1 SLC4A4 TNS1 VPS52 WWOX PRPSAP1 TSPOAP1 UST TBC1D13 ZNF565 BMPR1A AGAP5 SYNE4 ANKEF1 SH3RF1 APTX PDIK1L NSUN6 WDR73 SNRNP48 ZNF235 PDIA5 UBE3B TRIM41 PLA2G4F COLEC11 THRA P2RX4 NSD2 ATF7 ZNF22 ELP3 CCDC146 ZNF76 DMTF1 WBP1L BBIP1 MLH3 PCCB LRRC47 PTRHD1 B9D1 LMAN2L SLC33A1 ELP6 CFAP69 FLT1 ANKRD24 WFS1 RND1 NUMB CYP27B1 EGR1 MACIR MANF PPP1R13B GCDH ADIPOR2 TMEM254 RXRB TMEM88 SGSM3 AKAP8 CEP70 ZNF839 CDH5 GIPC3 ARHGEF28 FLYWCH1 RPP25 PDIA3 POFUT1 PRTFDC1 WDR93 DDOST ERI3 ACTR5 GNMT TMEM201 NOPCHAP1 MAOB GALM ADAMTS3 MVB12A TMOD1 GPX3 L3HYPDH SPEF1 ARHGAP22 SETD6 NKIRAS2 MRPS26 LRSAM1 ATG2B PPFIA3 FGFBP3 RASSF9 H3C6 MT1M SRPRB PARP8 PTGR3 TKFC IFT25 PHC1 TEX264 TEAD4 MED9 CDK2AP2 BCKDHA PEX11A HSD17B6 SLC25A23 CKMT2 THNSL1 NGDN SLC2A4 ANKRD37 UPF3B KIAA1614 LMF2 DMTN PAPOLG TMEM168 PCLO ANKRD46 GIN1 LATS2 PXMP4 H2AC15 NMNAT1 SAMD13 SEPHS2 INTS15 FBXO16 UBALD1 DYNC2I1 PIGN MED20 MLEC CDKL3 SLC41A3 SPG7 SLC35A4 ZNF808 PRKG1 SOCS2 RDH13 SUGP2 ATP5MC1 CLTCL1 ANO10 GLUL TSHZ1 MT1E MT1X PILRB AKT2 LRRC45 TBX2 NREP ARHGAP39 MKS1 PHACTR4 CLK3 DUSP19 TMEM175 INTS3 ARHGAP6 DNHD1 PPP6R3 TCTN2 ODAD4 DDX51 ZNF544 IQSEC2 MAPK10 ECSIT ZNF511 INCENP METRN NAA20 PDE4D PRICKLE2 TFCP2L1 DNAJC19 GGTLC1 RFXAP SGK1 MCUR1 NNT LIMK2 ZBED8 LGI3 ITGA2B IDI1 HLTF TAF11 GAA ZNF684 RGS6 CLCNKA STK33 TUBA8 COASY RNF135 DYNLL2 MED29 DMPK IRS1 IMPACT COX14 MRPS33 NMRAL1 NOL3 LAMTOR1 ACOX2 ASTE1 ATOSA MOAP1 ANKS3 RAD9A SNRPA1 PRH1 MAP1LC3A ZSCAN1 ACADSB HINT2 CIMIP2C PGBD2 ARF1 CFAP410 C14orf93 FAM229B PDIA6 SNX4 BANP METTL17 DUS1L DIP2C FAM53A FBXO46 RMDN1 CEMP1 POLM TEKTIP1 DNAJB11 FGF11 NAIF1 ERCC2 MTERF1 SPCS3 ZFP3 AQP4 ATP1B2 ZSWIM6 RANBP10 HSF4 RIDA ZKSCAN5 TSPAN7 MYOM2 ELOA HERPUD1 LY6G5C ACSS1 CAMK1D CANX CGNL1 RAP1GAP SPX SLC29A2 NDUFC2 ANAPC5 HMGN5 CDR2 HSD17B10 ATP5F1B TPMT DLG2 SPAG8 NECAB3 TNFRSF11B LYRM9 SH2D3C RNASET2 ARK2C CHRAC1 DHX34 NFRKB ITPR1 SUSD5 DHODH RILPL2 ROBO4 HMGCS1 KLHDC1 IL17RC ARHGEF7 PLA2G6 SPATA7 CLMN BLMH TNRC6A ZNF248 FDX1 SPR TMPRSS3 ATP6V1H BMP8B DMAP1 SAMD15 KDM4B AKAP19 SYP PMS2 PDE8B CEP85 NAIP CCDC142 GSTM4 CEP152 PSMG4 PLCD4 LIPG NMNAT3 TATDN2 GNAS UBN2 STARD13 COX7B EID2B RCBTB2 LDB2 ARMC2 HMGCL FAXDC2 POLR3GL TTC14 LRRC2 EHMT1 TMEM253 ZNF596 GRIN2C TSHR GTF3C1 PNPLA4 POLR3B MCRS1 CFAP251 TRIM16 TFDP1 HACL1 AKAP3 TARBP2 ALDH2 ZNF383 ZC3H8 RABL3 CDPF1 ZFPM1 NTPCR SNAPC5 ANKIB1 SLC15A2 BNIP1 ATP6V0B STK25 PPIF SLC26A4 ZNF571 LIX1L MRPS31 PDE7B PLEKHA1 ECI2 SEPHS1 CD164 SHARPIN CFAP126 CHST14 STOX2 BLVRB ERI2 ZNF280D PLA2G7 C2CD5 RBM4 HEBP1 GCSH TLN2 ATAD3C MATN2 PRKCA ACOT11 GKAP1 CFAP90 TXNRD2 MRPS7 NALF2 RGCC KATNIP DNAJC25 ACVRL1 LMNTD2 ZC3H7A ABTB3 COQ6 NPHP1 TOMM40 THAP9 PGF DYRK4 MTHFSD MRPS28 ANKRD16 BBS4 BMP7 TACO1 PIGV TYSND1 SLC25A34 METTL25 TCF7L1 SPEF2 NFYC LDHD RALGPS1 MRPS22 CYB5R1 ACAD10 SMIM20 LRP6 WDR5B SMDT1 TBC1D4 FGF12 CDK5RAP3 FAM13A FASTKD1 SPATA20 FBXO36 CDH16 CINP C19orf44 ATP6V0D1 TUSC2 SPATA24 NDUFB3 PEBP1 EDNRB SCGB2A1 ARFIP2 POR RIMKLB ZSCAN25 PARK7 FMNL3 ACSL1 GDF9 TEX2 PAXIP1 STMN3 NUDT7 FBXL2 SH3BGR OGDH GPR160 FAM76A CNPPD1 HSDL2 BOLA3 SLC16A10 SYVN1 SETD1A EPB41L4B CEP95 TRPC6 PRSS16 PPM1L RGS14 ATP7B PDE4B ARSK TAF1C CA4 CEBPA H1-10 GRAMD1B ZNF709 DUSP15 ZMYND12 CASP9 LRRC27 EEF1AKMT1 IGSF22 DCAF5 KCTD10 EMC8 ZNF391 KLHDC7A ASAP3 SCARB1 ARRDC4 UNK GIMAP8 NUDT8 COPZ1 DTNB COG7 GPR135 DDX31 TLE6 SULT1A1 MZF1 KIF9 FBXO15 HSD17B4 BCAP29 ZNF763 METTL23 CBX1 RPAP1 BCAT2 RBAK WDR31 LGTN TADA2B ATG4D ESAM SREK1 RPS6KA6 C18orf32 ZNF629 GMEB2 THAP6 RAB28 SLC33A2 RSKR KY VEGFC ANAPC7 PDE6B ASRGL1 MTARC1 SPCS2 RAD17 ZNF180 ZC3H3 TRIM58 DHTKD1 CCNO ATF7IP2 PAK4 TMX2 ZFYVE28 PSKH1 PAPOLA PSD4 ZC3H18 CTIF NAA40 STK11IP RHBDD3 RNF180 TCEAL9 ATP5PD TCHP FHDC1 ASL SLC25A33 ARHGEF4 NEK9 ZSCAN32 CFAP91 RNF26 DLD TOR2A SPIRE2 BCO2 CALCOCO2 PHLPP2 AIMP2 U2AF1L4 RWDD4 PYROXD2 AP4S1 NME9 GFOD2 RNF212 LIFR PTCD2 MTNAP1 FLT4 PYM1 LRIG1 ZC3HAV1L LTO1 CHTOP DCTN3 TMUB2 LSM10 KHDRBS2 DNAJA2 ECI1 ANXA6 VAV3 FGFR2 NDUFS3 SHBG GALNT10 ARSG ZNF20 FAM53B HID1 NUDT9 LIPT2 IGDCC4 PROX1 AAAS URGCP MT1F FAM81B FBF1 XPO6 BIN1 SALL2 FZD8 TMCO1 ABHD14A ALDH9A1 ZNF273 CHLSN ERP44 ACCS TMEM161A DHRS7B TPI1 CCDC157 BRD3OS OLFM2 COQ5 IFT27 NUCB1 TARS2 FAM167A H2BC15 ZSCAN21 FMO4 GPR132 RIC8B EIF5 ASGR1 NUDT16 TARBP1 CYP7B1 IPO13 NME4 MPPED2 HSPA1L SYS1 ERMARD NUCB2 DENND11 CKB TMEM50B CYP20A1 DNAI4 SLC25A45 ZNF30 ALDH1A1 CETN2 MNS1 ADAMTS5 MTARC2 KCNIP3 DDX56 ENSA LDLRAP1 SLC25A1 ZNF438 NPRL2 TTI2 PLCE1 HSD11B2 GPD1L QTRT1 CYB5D2 LYSET DECR1 EML1 MLLT3 COMMD8 GATAD1 COX20 ZNF692 SDSL OR2A1 LETM1 KCNE2 ARMC5 IP6K3 NOAZFP KDM1B TIMMDC1 KIF17 ZKSCAN3 C16orf86 NETO2 CHCHD10 ADGRL2 SLMAP RAD51D BCL2 GTF2E1 AIF1L MPHOSPH9 ZNF787 TATDN3 RPS6KA1 PRKRIP1 UBE2G2 SCPEP1 AAGAB MEGF8 DNAL4 KIF22 VLDLR MTFR1L ZC3HC1 ATXN7L2 GTF2IRD2B TLE1 CORT OS9 CXXC4 RCAN2 TMEM86B CLN3 KIAA0319L GEMIN8 ENOSF1 MLF2 BEND7 NUP62CL GABRB3 SUCLG1 GPER1 DUSP22 CFL2 MRPL22 COX6A1 NAP1L5 ATG10 AMIGO3 CAPS2 POMT2 ARL16 LRRC8D TM4SF18 TBXA2R SMIM8 PGGT1B EPHX1 GNAL MPPE1 ACSS2 CEACAM19 IFT43 TCEAL2 FBRSL1 SLC4A3 AK2 CDK20 ITFG2 SIRT5 TGIF2 C11orf65 TTC21A FAM227B DYNLRB2 ARMC6 CPT1A POLR1C RDX TBKBP1 RAB17 NEXN GSAP GARNL3 ARL4D KIZ LMLN AASDH CPXM1 MLYCD ZBED8L PRDX3 MPC1 BEX2 ZNF696 HDDC3 RAVER2 FAM117A SPATA17 PRKACB ADSS1 TMEM109 SLC25A36 PREB RUSF1 TRPM7 MTPAP CDIP1 PPARD MZT2B FASTK AACS SIK3 BCDIN3D COQ10A CACNA1D TMEM204 CCDC170 PDIA4 TRMT10A CCM2L KLHL22 HIGD2A KCNJ8 MKRN2 COX6C GON7 LNP1 CAND2 RBP7 NRDE2 ALG14 MGAT1 TXNL1 RBM4B MYCN SPATA33 LHPP IL11RA ARL5A LRTOMT PIGH ZNF814 MRPS9 EFCAB6 CCDC121 ARHGAP33 NAGS ZNF875 FAM234B PPIL1 GPRASP1 ACE DIS3L2 CIAPIN1 NCS1 TNK1 CCDC191 USP2 GBA2 RAB13 TRIM66 VDAC3 ALAS1 TMEM38B CLN6 FBXW8 STK36 ACSF3 MRRF MON2 TMED8 CRY2 FASTKD5 THAP11 VCF2 SETMAR QDPR CAPSL DNMT3B MED13L PPIB POLDIP2 SNPH PHKB RALGAPA1 WDR83 H2BC12 LMF1 GTF2H2C ENGASE USP7 GLMN AUP1 ASB9 UCHL5 SBK1 SEC11C ZNF782 ATP5PB TNS3 HK1 MICAL3 ATP6V0E2 MXI1 NAP1L2 DPY19L2 D2HGDH LRRFIP2 MTCH1 TRAPPC12 PPP3CC FAM185A TMCO4 STX18 EMD KDM2B CAVIN2 STK32C MAPRE3 SH3BP5 REV1 SLC18B1 MLH1 HIRA AKAP17A RASGRP3 RILP EFCC1 CZIB SLC27A5 ST6GAL1 PTGR2 SUPV3L1 PIH1D2 SLC25A10 EEFSEC TMEM263 ACACB LCA5L H2BC21 EPM2A CORO2B TRAPPC6A LIAS SDHAF1 ADAMTS13 GLRX5 NFIA MIA3 EBAG9 MAGI2 ZNF346 ZNF396 ZCWPW2 ABHD10 TCTA TYW3 MARK3 IGFBPL1 ENTR1 TBC1D17 FZD4 VIPR1 THUMPD2 TBC1D24 SLC22A23 P3H4 KCTD2 DHRS4 SMIM7 PXMP2 ZCWPW1 GLT8D1 ANAPC16 C11orf52 EEF1AKMT2 EXOC3L1 ATP2C2 LIMCH1 SPPL2B DEPTOR TYW2 CPEB4 LPCAT2 LPGAT1 WDR59 CRY1 CCDC183 PSPH VEGFB MKKS SEMA6A CFAP70 ESRRG MRPL40 C6orf52 ECHDC2 STARD4 ATP5MC3 FRMD4B TMEM178A COL4A5 RHOT2 AHCYL2 MPI AKAP8L TEFM ST7 ZNF764 ALG12 TMEM129 DZANK1 USP16 TBC1D8 FADS2 DDX41 GRB14 TIMM17B SLC25A15 POMGNT2 ZBTB5 NTHL1 MAFB VPS4A SEC61B MAPRE2 ASPH IFT172 BICRA CALR SDR39U1 IPCEF1 CLYBL IDH3B NT5C3B SULT1A2 MTURN JRK EML6 NT5M TSPAN31 FRY TPO KIF16B ZNF10 GALC ZNF18 CFAP68 MRPS14 PLA2R1 CCDC40 NDUFA6 HSP90B1 RGN REEP5 ACBD5 PLCXD1 ANK3 PIK3R3 FHL1 FBXO44 BAD C11orf71 ZNF34 USP33 GNA14 TIMM21 PMPCA NDUFS2 ZNF32 CLPB FPGT SLC16A2 METAP1D TRMT13 PRKN ZNF546 SPTBN4 DBT ZBTB40 SFTPD MOCS2 PBXIP1 LYSMD1 TBCE DRC2 SMTN NDUFB6 MCRIP2 LAMTOR3 RAPGEF2 C7orf25 PRADC1 MMACHC CNOT3 ZNF345 DIO2 C2CD2 CABIN1 SMARCA1 BBOF1 TG ZNF433 ATP5PF RND2 CCNB1IP1 DOCK5 PHAF1 ZNF446 HDHD5 MAP6 R3HCC1 KIT MEF2C AGPAT1 ALDH7A1 C8orf33 KMT5B FARS2 IFTAP FOXO1 MIB2 MATCAP2 FKBP2 ATP10D PPP1R3E SRRM5 PCMTD1 DCXR HSBP1 GTF2IRD2 MGST2 BEX1 PLEKHH1 TSGA10 SSBP3 TCEANC LRRC4C IFT140 DHX40 HDAC4 SMPD4 HLF SPHK2 EDARADD JMJD8 EIF4G3 DRC3 NDUFA1 COMMD7 ZSCAN18 TM6SF1 HSPA5 HMGCR GDPGP1 ZBED3 SLC39A11 EEF1AKMT3 FOXP2 ETFRF1 CAAP1 CPEB3 GLI3 VARS2 MRS2 FBXO9 PFN2 SMIM19 GSTK1 ELAC1 NAGLU UNG MAN1C1 SGTA TMED4 CYCS SYNDIG1 HYCC2 DIPK1A KDM8 RTN4IP1 ZNF414 SNRNP35 GAMT SLC39A14 ZKSCAN7 PI4KB C15orf61 PGAP2 SH3BP5L SYNJ2BP C12orf60 TPPP

Column: jcav11p6122s10.xlsx-Positve_correlation_of_6_genes-user_list6
Caption: Supplementary table 9  Click here for additional data file
Genes (1444): TCEANC PRPS1 KIT ATP5F1A UBB CYB561 AFG3L2 KHDRBS2 COMMD1 ELP6 TIMM8B MAPRE3 IPO11 PLA2G4F ECI2 IL11RA OLFM2 TEAD4 EBF4 MTMR4 CCNC ERO1B NOSTRIN SNX17 GET3 CHCHD2 PCCB ZNF589 ANAPC13 DNAH7 BAP1 TFCP2L1 WBP1L ZNF775 CFAP53 ETFDH NDUFB1 C4orf33 PSMC5 MTX1 PECAM1 PREB NHERF2 C6orf136 TRMT10A GIMAP8 TCFL5 SNX11 SDHAF2 MAPRE2 DENND6A ANAPC16 MSRB2 TUBA8 DUS2 ZNF763 NRL KCNJ8 FXN STARD13 SPHK2 SLC16A2 DCXR NDUFA1 RIBC1 MRPL53 ZSCAN5A SPACA9 CALR TEX261 PDE1B MRPL57 MCAM FOXF1 FZD4 CDK2AP2 STMN3 RNF167 TLE1 DYNLRB2 POR SLC15A2 SPA17 ERG RFLNB FAM3A PLEK2 TMEM164 TAMALIN EXOC3L1 PHKB LRP2 SULT1A2 MCUR1 KATNAL2 OGFOD2 RUSC2 PRKCQ HK1 SACM1L GSTZ1 PDE8B SLC26A7 SPG7 NDUFB6 ALKBH4 HDAC1 TPO TMEM37 KCTD2 ATAD3C EMD NFKBIB TXNL4A SLC25A42 IP6K3 DPM2 DSTN HYKK UBALD1 CHST14 MOCS1 C2CD2 ABCB6 SPATA20 WWOX ID4 ALG5 SLC25A34 FAM167A ANO10 SELENOK PRDX5 FBXL17 ISM1 MPP2 MKS1 PARK7 ESAM ERP44 GALNT17 TMEM47 TRUB2 TRMT61A NME4 CZIB SOD3 TAF6L NDFIP1 VWF KRT10 TPST2 MRPS10 C16orf89 MEF2C KDR MPDU1 AGTR1 PTPMT1 ASPSCR1 CDKN2C ECSIT ATP5PB NDUFA7 CYC1 SLC35A4 C3orf70 METTL23 FBXL2 ABCB8 CYTL1 PRADC1 LMO2 DDOST KCNQ1 POMGNT2 TMEM129 COPE SPEF1 SPR PRKACB NDUFA5 EEPD1 CLYBL CFAP206 GNA14 CRELD2 MAZ RBP7 NUCB1 COQ4 USP20 FBXO9 PRKN TAL1 MYCBP SMIM20 LDB2 ARHGEF28 TBCE RCAN2 ATP6V1H MMRN2 EBAG9 ATP6V0D1 CCS CRY2 JAM2 MAP1LC3A HLX ARMC6 CCDC107 DHRS4 ARL16 FAM234B PIK3C2B RASIP1 PNPO FRMD4B COX4I1 MTURN NELFCD EML6 COX17 SETD3 RDH11 PCDH12 GPR146 PLEKHJ1 CYP27B1 SYDE1 ITPR1 EEF1AKMT1 TIMM17B PLPP1 DIO2 CKB MRPS33 TRAPPC6A ZNF346 TMEM198 ARMC7 EMC3 SMTN NDUFAF1 FHAD1 ALDH1A1 TEX2 MRPL20 ALG14 TECR LYRM9 CETN2 DNAJC1 CFL2 COA8 GIPC3 SUCLG1 METRN IPCEF1 MGAT1 SPATA33 BCL6B PAGR1 CA4 SNTA1 MCRIP2 AUP1 NAIF1 CFAP221 PPM1L MROH8 FLT1 HAUS7 FOXRED1 FBXO15 SLC18B1 MT2A NAGLU FGFBP3 GBA2 TRIM41 RUVBL1 CARS1 PIGQ ENPEP JAM3 PCLO ATP6V0E2 SEPHS1 GIMAP1 SOCS2 KBTBD11 KLHDC8B ATP5PD OR2W3 FRY TIMM21 SMDT1 ARL2 NUBPL PINX1 PDE8A EIF2B2 RGS6 RPS19BP1 NOVA2 GPD1L AOC3 COASY ANAPC15 CRABP1 NRIP2 FAM162B NPR1 WASHC3 ZNF511 MDH2 NUCB2 GALNT10 C11orf52 FKBP4 TMEM175 MT1E NME5 ATP5F1E UBE2V1 ZNF684 SQLE IQSEC2 SMIM11 FHL5 DUSP19 SLC39A9 MVD TCF4 SELENBP1 TUSC1 TLN2 CDADC1 SOX17 UCHL3 PRMT3 SYVN1 CAMKMT SAP18 GPR3 DRC8 GPR155 ECSCR ISCA1 GRIN2C EDN3 CMC2 SLC25A33 PDE10A PTGR2 CSPG4 ADSS1 SMAD6 LMAN2L LPCAT2 FARS2 RASL12 KIF22 A2M NOTCH4 CINP AP4S1 ATP5MG GIMAP6 CRADD PDRG1 SPSB2 MCF2L GSTM4 COX7A2 LETM1 ECI1 FZD8 MACO1 C2orf42 DNAJC19 SLC35D2 SLC33A2 HMGCR UBE2M NDUFV2 ATG10 PDGFD PLEKHH1 OS9 RFTN2 COMMD7 DRC3 ADIPOR2 LIFR APOO ABCG2 KLF2 RCBTB2 PYCR3 HSPA12B SPX BEX2 LMF1 DPCD CXXC4 SLC39A7 ENG EIPR1 MYCT1 DNAJB11 TMEM88 PDE6D MRPL2 HSP90B1 TCTA APOLD1 TEK CDH5 SRPRA CUX1 TSLIG1 RNASE1 JAZF1 STARD8 TMEM115 RBBP8NL COPZ1 IDH3B TIMP3 GORASP1 GPAA1 ZFP3 HDHD2 DHRS7 TM4SF18 ELMO1 MPPE1 HGD PPIL1 FAM181A TMEM38B FAM167B PPIB VIPR1 TG PHF20L1 DHTKD1 LRRC32 LIMS2 PNPLA4 CPQ PCBD2 ISOC2 IQGAP2 HSD17B4 SGTA ADGRG6 UBE2D4 SUOX ATP5PF ZNF814 C1QBP MIEN1 MRPS22 ARHGAP22 COX14 PLAC9 MANBAL MT1H ERAL1 RTF2 NRN1 SDSL POLR3F TUSC2 F8 ACACB LGMN SLC35G2 TMEM109 MPV17L2 CNDP2 SDHD MANF ATG4D BEX5 ABHD14A DHODH C6orf89 RAMP3 MRS2 DUSP15 GPR137 MPPED2 TGFBR2 KATNIP PEBP1 IFTAP IPO13 DCTN3 GPIHBP1 ITGA10 DNAJC25 TMCO4 NT5C3B ACAD8 SLC39A14 OXSM MRPS31 RRBP1 HDDC3 HLF RIDA TAF11 MTCH1 CNPPD1 DNAAF11 AIMP2 MYT1 SPARCL1 VWA1 GON7 COQ5 MRPL24 ARFIP2 SCO1 COLEC11 LGI3 PPM1H MFRP LAMTOR1 KLHDC9 PRPSAP1 FCGBP HSPG2 MARVELD2 SPATA24 PDHA1 GIMAP5 DHRS7B NMNAT1 TMX2 AP5S1 PRTG KAT2B FAHD2A TACC2 ALDH2 MDP1 MBLAC1 KCNIP3 SMIM19 TMEM205 RAB1A CLEC4E FAM81B TP53I11 MT1G TMEM80 DHRS12 MMP15 DHX29 AIFM1 FAM50B GEMIN8 IMMP1L SEC11C MTLN THRA GRB10 MRPS11 SETMAR TUFM NPRL2 SH3RF3 BCAP31 ZDHHC14 TIE1 ZNF580 SPTBN1 CYP26B1 SLC35G1 PSPH BMP8B HSD17B8 VPS4A PEX11G HMGCS1 CLN5 TMEM150C NDUFC2 HIGD1B CCDC110 PDE2A LGI4 CRELD1 SHBG LDHB ATP5F1C NDUFS3 GPR4 TMEM14B IL17RC COL23A1 ATP5IF1 PLCD4 DNAJC30 MAPK3 SYT15 THTPA RILP DUSP22 HACL1 CLPB NETO2 CLPTM1 DUS1L B3GALNT2 CYYR1 MACIR TFF3 ABCF3 MTIF3 UQCR11 MTNAP1 ABHD14B MCCC2 MAGT1 UQCC1 CCM2L ACSF3 BCAP29 TSPAN7 TCF7L1 SNX4 PIH1D2 MRM3 BORCS7 SDF2L1 GFOD2 ENSA NHLRC1 PKNOX2 HEBP1 TMCO1 CD36 LRRFIP2 SLC4A4 BEX3 RERG LIPG MOAP1 BTNL9 PGP SEC61B NALF2 ADAMTSL2 IFT43 MRPS28 ESRRG TSFM KLC4 BBS4 CMC1 EDA ATP5MF KY SIRT5 MATN2 THAP11 CDON ATP6V0E1 TRAPPC12 CCDC167 LMAN2 OCIAD1 VAV3 TP53INP2 PTPRB ALDH9A1 COXFA4L2 PEX39 CACNA1H SLC25A20 VTI1B OAZ2 MMAB DTD2 HYOU1 COA3 MON1A C15orf61 HMGN5 GNG11 C16orf86 C19orf73 APOM NDUFA6 PPFIA3 GCSH DLG2 WBP1 NDUFA12 C3orf18 LIPT2 SLC38A12 ENTREP2 CDNF SLC7A6 POLR1C COA4 LRRC70 MIOX PXMP4 HSDL2 FKBP2 PDGFB FKBP1A ADGRV1 SCARB1 PIERCE1 ENTREP1 FOXO1 CETP POLR3K ABHD6 SF3B5 LDHD BFSP1 ATP1A1 ATPAF2 ROBO4 BCL7B CD34 CYP4X1 TMEM161A RND1 SYNM KITLG RILPL1 TMEM42 SWSAP1 PLVAP DRC2 CEBPA SHANK2 ABHD10 GATD3 IDNK GMPPA TMEM143 POLR3GL FCGRT GALT COPS3 ANXA6 DZANK1 PPP3CC DIS3L OTOS INPP5A GOLGA1 QDPR CYTH3 SLC26A4 ADCY9 BORCS6 TIMM22 KIF17 GHR B3GNT9 WFDC1 SWI5 CYB5D2 CYGB ATG4A GRB14 XPA NDUFB7 PPP1R14A C8orf33 RGCC SLC25A28 TBC1D4 GABRB3 LRTOMT NFYC SLC26A9 MICOS10 NDUFV3 TCEAL4 STC1 TERF2IP CCNQ TMEM11 COX20 PTDSS2 PTRH1 UBE2D2 G6PC3 SLC25A35 UST UQCC2 WDR72 CRAT ZCWPW2 HTATIP2 NAP1L2 C11orf65 AK2 ANKRD54 SERPINB6 ST7 ATP6V1G2 HSD17B1 KSR1 B9D1 C18orf32 FAM13C CLEC14A BMP8A SMARCA2 PEAR1 PRDM11 BAD DIPK2B LRRC2 NCAM1 PTGES2 RAB17 KCTD8 CHST7 MYRIP MLF2 INPP5J RTN4RL1 TBC1D8 DPY19L2 C16orf46 ADM2 ARSG SRA1 CDIP1 ATP6V1E2 C8orf48 PAFAH2 KPTN ACE LHPP STMP1 PRUNE1 TXN2 CDH16 NFS1 TPMT EVA1B TBC1D13 NAA20 PPARGC1A MRPL34 FGD5 HSBP1 HSD17B10 COQ6 NDUFA8 TM9SF1 TSPAN14 SGK1 PPP1R13B AVPR2 NUDT6 PTGR3 IGSF22 COMMD8 AGL RBPMS2 MXD4 ACADS SLC39A11 NECAB3 CORT COX10 CAPSL CPT1A MED11 EMC7 PSMG4 EEF1AKMT3 TMEM147 SPATA17 GGTLC1 LRRC45 NAXD CDC25A ANGPTL1 GATM SPCS2 UBE2G2 EOLA1 CHLSN SEMA6A SNRPN METTL1 HERPUD1 AQP4 MAP6 ARHGEF15 IVD NUDT16 TOMM5 EMC8 RPN1 ANKS3 MISO1 NSDHL SNRNP25 OGDH MTARC2 RAVER2 SYP SHANK3 NDUFC1 BLMH IRS1 SDHAF1 BDH1 FAM110D IMPA2 TMT1A TRIP4 ACSF2 BLOC1S3 MKKS SSU72 PNKD PDE7B DUOX1 RASL11A HMGCL FLYWCH2 DIO1 PRICKLE2 EBF2 SNF8 GOT2 UQCC6 UQCR10 CPT2 HMBS SORBS2 PINK1 ACOX2 RABL3 DGAT1 ACYP2 GPS1 IFT140 EMCN TMED8 TMEM50B COX16 MPC1 SLC2A4 PGF ANK3 COPS9 CAVIN2 PRXL2A PIK3R3 CTIF GNG7 BCDIN3D DAD1 MKRN2 HMOX2 LMOD1 AARSD1 SPAG7 CTH KRT27 WNT11 ALG12 SLC25A39 IFT88 MAPKAP1 MGST2 GIN1 DNAJC5 NSMCE3 SMIM8 PDCD6 MEIS2 VPS25 RND2 NUDT9 TBKBP1 AKAP3 ALG1 GTF3C1 ZNF76 RASGRP3 C1orf122 SH3BP5 MTFR1L SCPEP1 EDNRB CLEC3B CALCOCO2 SCARF1 SFXN4 PEX11A ZNF652 LYRM7 SPRYD4 IYD HSPA5 AACS LEKR1 ACSL1 GJC1 RALGPS1 STOML1 CGNL1 ABTB3 QRICH2 CLEC1A CLDN5 SLC25A4 SLC2A4RG CHCHD4 SYBU PAX8 HRC ABCB1 KCNC4 ANKRD24 HPCAL1 VDAC3 MLLT3 ATP5MC1 FAXDC2 MARK3 ALKBH5 LIAT1 MRPS26 CABIN1 CDIPT MRPS7 TMEM267 FBXL5 ITM2A DNAI7 TSR2 SLCO2A1 LCLAT1 HID1 EBF3 LRRC27 MOCS2 TEX264 CCDC87 NDUFB8 SLC20A2 NAP1L5 VEGFB UNG MT1X FAM53A TMEM218 CISD2 DNAJC28 MAPDA RSPH1 ASRGL1 SLC2A8 ITGAE BCL2 FAM229B NUS1 SLC25A38 TMEM230 CHCHD6 ACVRL1 TMEM204 PDIA6 SLC5A8 AKT1S1 ETFB CFAP43 TM2D2 RAPGEF4 OSCP1 MBD3 WASF3 SKA2 DNAL1 UROD ECHS1 MAGI2 CLIC3 COX7B CTNNBIP1 ZNF32 TTYH2 FAM53B TMSB15A SIL1 HDHD3 TIMM13 BUD23 NGRN KIAA1614 RPP25L PLEKHB1 BOLA3 TCEAL2 ST3GAL1 TKFC NDUFB2 SIRT4 COX11 MALSU1 PSMD9 THNSL1 MTARC1 TOM1L2 COQ7 INPPL1 USHBP1 ERCC8 PARP8 MANSC1 P3H4 ARL4D RAMP2 TCEAL3 GARNL3 HYAL1 NDUFB11 FBXO16 SLC16A10 EPAS1 ATP6V0B PEF1 BBIP1 ZFPM1 RIOX2 VLDLR ZNF467 SYNE1 MTRES1 COX8A MINDY1 CASKIN2 ZNHIT1 TMEM135 TRPT1 VPS16 IFT46 DNASE1L3 ALG3 GLRX5 DCLK2 PKIG C1orf56 HIVEP3 COX4I2 CYB5D1 RBM4 TIMMDC1 MPI IFT20 ATP2C2 LTO1 KLF15 SLC25A23 ATOX1 SDHAF3 CISD3 RIC8B GPAM CLMN TPST1 NFIA PLCL1 CLMB FABP4 SCML2 UQCRQ BCAT2 ASL IFT25 AK8 NDUFB4 MAGIX MGST3 CYB561D2 TOM1L1 ZNF438 HINT2 ATP5PO ACRBP TNFRSF11B ACBD5 UQCRH DNALI1 NES PRPSAP2 LYSET GNAI1 SLC46A3 HES1 AUH COQ9 PIGH RMDN1 ERI3 MZT2B ZSCAN1 PRRG2 ZHX3 TRPC6 MT1M TRIM58 P2RY8 XTBD1 NDRG2 TOR2A ANKRD46 ZC3H3 SNAPC5 SRPRB RNASET2 CANX SURF1 CFAP410 RPS6KL1 AFAP1L1 SMIM7 MLEC COX6A1 NUMB SNRK LIX1L CIMIP2C C2orf76 C22orf39 TNS1 DYNLT1 RWDD4 DUOXA2 C20orf96 CNNM2 PSMC4 COMTD1 PTRHD1 PPP2R5B HABP4 NDUFB3 SERF1A IQCH TBXA2R TMEM242 GATA2 NAPA FGF11 ACAD10 MT1F DHRS4L2 ATP5MJ EML1 MYOM2 LYRM4 MID1 VEGFA FHL1 DGLUCY CCDC149 YIPF1 CFAP96 CD24 NRSN2 MAPK10 ECE2 TMEM253 KIF9 SH3BGR DNAJC3 LCA5L P4HB COX5B ITGA1 GDF9 STK25 MPLKIP SYPL2 USP16 FLT4 TRMT9B CDC14B TBCD HACL2 KCNAB1 TMED4 VCF2 ATG13 RGS5 SUSD5 PPIL6 AHCYL2 MDH1B KLHDC3 SCN4B CHKA SPRY4 PRKCE CCL14 BCCIP MCRS1 MRPS34 B4GALT7 PFKM EGFL7 PRKG1 GCDH SCGB2A1 FAM241A TMED9 F2RL3 UBE2O THEM6 KCNE3 ZMYND12 TRMO ZSWIM7 GIMAP7 ZNF428 COXFA4 ACSS1 SYTL3 BNIP1 JMJD7-PLA2G4B TXNL1 PODXL SLC25A45 EXOC3L2 POLI RAB1B PAMR1 ARAP3 POLD2 TMEM220 UROS TMEM255B MTHFS RTN3 CHCHD1 RARB WFS1 ETFRF1 TNS2 PCCA OSBPL1A CCDC13 CACNA2D2 PTPRR SNPH C11orf71 ANKEF1 MORN2 EFCC1 ASPRV1 SAMD13 NICN1 FBXO8 COX6C NAA38 ZFYVE28 DTWD1 FDX1 SH2D3C RANBP10 IFT22 ATP5ME ARHGAP24 FBF1 LRRC4B PPIC STK40 LMNTD2 GPS2 ADGRL4 GLT8D1 ZNF219 CORO2B ELAC1 ADGRA3 ADH5 GPER1 POP4 ARHGEF9 CFAP68 REM1 PRR15L PDIA5 SOX18 KDM4B NT5M RTN4IP1 SLC35B1 GNAS DGKE NAA60 PRKCH TMEM232 FBXO36 CHCHD10 COPZ2 POP5 DPAGT1 RAP1GAP ADAMTS5 CMC4 ETFBKMT GZF1 JMJD8 DEPTOR PDIA3 TMEM201 LSM10 CCDC157 DERL2 KMT5A POLDIP2 LIMCH1 FAAH SEC62 PRDM16 NANS PDIA4 SAT2
